Gene lists read by software from the paper's tables and supplementary files (Rummagene). Names were converted to human gene symbols, whatever the organism studied; row order is not kept.

Genes (5): C4A, SUPT20H, C9, C7, PLAC8
Column: OPEN-14-e202500197-s001.pdf-4-C4

Paper: PMC12518053
